Paper: PMC13706819
Source: Rummagene, which extracts columns of genes from supplementary tables. Genes are given as human symbols even where the study used another organism, and not in the table's order.

Column: v1.xml-Table_4-Gene
Genes (20): ANKRD16, CNPY4, COX16, DCUN1D3, DIS3L2, FAM110A, FAM53C, LRRC20, LRRC45, MINDY3, NAGPA, PACSIN3, PAK1IP1, PAQR4, POC1A, RAP1GAP2, SNAPC4, TMEM134, TSPAN9, TYSND1
